Paper: PMC10058995
Gene lists read by software from the paper's tables and supplementary files (Rummagene). Names were converted to human gene symbols, whatever the organism studied; row order is not kept.

Column: vetsci-10-00201.nxml--Gene_Name
Caption: These qRT-PCR results aligned with the sequencing results, indicating the reliability of RNA-Seq data (**Table 5**)  Detailed information on the top 10 genes with the highest differential expressionZFAND2ASRXN1CCNG2GCLCSLC7A11ANKRD1GREM1ID3CCL2MYH11
Genes (10): ANKRD1, CCL2, CCNG2, GCLC, GREM1, ID3, MYH11, SLC7A11, SRXN1, ZFAND2A
